Gene lists read by software from the paper's tables and supplementary files (Rummagene). Names were converted to human gene symbols, whatever the organism studied; row order is not kept.

Genes (8): C12orf57 C2 C3 C4A C5 C6 C7 C9
Column: ic5c05397_si_001.pdf-2-Ru1

Genes (15): C12orf57 C4A C5 C6 C7 C9 CD82 CKLF CNOT11 MIEN1 PLAC8 POLR3E POLR3F POLR3G SUPT20H
Column: ic5c05397_si_001.pdf-9-Ru2

Paper: PMC12820925
